Gene lists read by software from the paper's tables and supplementary files (Rummagene). Names were converted to human gene symbols, whatever the organism studied; row order is not kept.

Genes (965): A2M A4GALT ABI3 ACAP1 ACKR1 ACKR3 ACP5 ACTA2 ACTG2 ADA2 ADAM12 ADAM8 ADAMDEC1 ADAMTS1 ADAMTS12 ADAMTS2 ADAMTS4 ADAP2 ADGRA2 ADGRG3 ADGRL4 ADH1B ADM AEBP1 AIF1 AIM2 AKR1B1 ALOX5 ALOX5AP ALPL ANGPTL2 ANGPTL4 ANO9 ANPEP ANTXR1 ANXA1 AOC3 APBB1IP APLNR APOBEC3G APOC1 APOD APOE APOL1 APOL2 APOL3 APOL4 AQP3 AQP9 ARHGAP25 ARHGAP30 ARHGAP31 ARHGAP9 ARHGDIB ARHGEF6 ARL4C ASPN ATOH1 ATP8B2 AXIN2 AXL B2M B3GNT6 B3GNT7 BASP1 BATF BATF2 BCAT1 BCL2A1 BGN BICC1 BIN2 BIRC3 BST2 BTK BTN3A1 BTN3A3 C11orf96 C16orf54 C1QA C1QB C1QC C1R C1S C1orf162 C3 C3AR1 C5AR1 CA2 CA4 CALCRL CALD1 CALHM2 CALHM6 CARD16 CASP1 CAV1 CAVIN1 CAVIN3 CBR3 CCDC69 CCDC80 CCL11 CCL13 CCL18 CCL19 CCL2 CCL21 CCL22 CCL3 CCL3L3 CCL4 CCL4L1 CCL5 CCL8 CCN1 CCN2 CCN4 CCR1 CCR2 CCR5 CCR7 CD14 CD163 CD163L1 CD177 CD1C CD2 CD209 CD247 CD248 CD27 CD274 CD300A CD300C CD300LF CD37 CD38 CD3D CD3E CD3G CD4 CD40 CD48 CD52 CD53 CD6 CD69 CD7 CD74 CD79A CD79B CD83 CD84 CD86 CD8A CD93 CD96 CDH11 CDH5 CDKN2B CEACAM7 CEL CERCAM CFD CFH CFI CHGA CHI3L1 CHRDL1 CHRDL2 CHST11 CHST15 CHST2 CIITA CILP CIMAP1B CITED2 CLC CLCA1 CLCA4 CLDN5 CLEC10A CLEC11A CLEC14A CLEC2B CLEC4A CLEC4E CLEC5A CLEC7A CLIC2 CLIC4 CLIP3 CLMP CMKLR1 CMPK2 CMTM3 CNN1 CNRIP1 COL10A1 COL11A1 COL12A1 COL14A1 COL15A1 COL18A1 COL1A1 COL1A2 COL3A1 COL4A1 COL4A2 COL5A1 COL5A2 COL5A3 COL6A1 COL6A2 COL6A3 COL7A1 COL8A1 COL8A2 COL9A3 COLEC12 COMP COPZ2 CORO1A COX7A1 COXFA4L2 COXFA4L3 CPA3 CPNE5 CPQ CPVL CPXM1 CREB3L1 CRIP2 CRISPLD2 CSF1 CSF1R CSF2RA CSF2RB CSF3R CST1 CST2 CST7 CTHRC1 CTLA4 CTSB CTSD CTSE CTSG CTSK CTSL CTSO CTSW CXCL1 CXCL10 CXCL11 CXCL12 CXCL13 CXCL5 CXCL6 CXCL8 CXCL9 CXCR4 CXCR6 CYBB CYBRD1 CYGB CYP1B1 CYP2W1 CYRIA CYTH4 CYTIP DACT1 DAPK1 DAPP1 DCN DDR2 DDX60 DEPP1 DERL3 DES DIO2 DKK3 DMBT1 DNASE1L3 DOCK2 DOCK8 DOK2 DOK3 DPT DPYD DPYSL3 DRAM1 DSE DUOXA2 DUSP1 DYSF EBI3 EDIL3 EDNRA EFEMP1 EFEMP2 EGR2 EHD2 ELN EMILIN1 EMILIN2 EMP3 ENG ENGASE ENPP2 EPB41L3 EPSTI1 ESAM ETS1 ETV4 ETV7 EVA1B EVI2A EVI2B EVL F13A1 F2R F2RL2 F3 FABP4 FABP6 FAM20A FAM20C FAM78A FAP FAS FBLN1 FBLN2 FBLN5 FBN1 FBXO6 FCER1G FCGBP FCGR1A FCGR2A FCGR3A FCGR3B FCMR FCN1 FDCSP FERMT2 FERMT3 FFAR2 FGFR1 FGL2 FGR FHL1 FIBIN FILIP1L FLI1 FLNA FMNL1 FMOD FN1 FNDC1 FOLR2 FOXF1 FOXF2 FOXP3 FPR1 FPR3 FRMD6 FSCN1 FSTL1 FSTL3 FYB1 FZD2 G0S2 GAS1 GAS7 GBP1 GBP2 GBP4 GBP5 GCNT3 GEM GFI1 GFPT2 GGT5 GIMAP4 GIMAP6 GIMAP7 GIMAP8 GJA1 GJA4 GLIPR2 GLT8D2 GMFG GNA15 GNB4 GNG11 GNG2 GNG4 GNLY GPC6 GPNMB GPR15 GPR176 GPR183 GPR34 GPR68 GPR84 GPSM3 GPX3 GPX7 GPX8 GREM1 GSN GUCA2A GUCA2B GUCY1A1 GUCY1B1 GYPC GZMA GZMB GZMH GZMK GZMM HAPLN3 HAVCR2 HBB HCAR2 HCK HCLS1 HCST HEG1 HEPACAM2 HIC1 HK3 HLA-B HLA-C HLA-DMA HLA-DMB HLA-DOA HLA-DPA1 HLA-DPB1 HLA-DQA1 HLA-DQA2 HLA-DQB1 HLA-DQB2 HLA-DRA HLA-DRB1 HLA-DRB5 HLA-E HLA-F HLA-G HMOX1 HOPX HOXB2 HOXB9 HPGD HSD11B1 HSD17B14 HSPA12B HSPB8 HTRA1 HTRA3 ICAM1 ICOS IDO1 IFFO1 IFI16 IFI27 IFI44 IFI6 IFIT1 IFIT2 IFIT3 IFITM2 IGFBP3 IGFBP5 IGFBP6 IGFBP7 IGLL5 IGSF6 IKZF1 IL10RA IL11 IL12RB1 IL16 IL18BP IL1B IL1R1 IL1RN IL24 IL2RA IL2RB IL4I1 IL6 IL7R INHBA IRAG1 IRF1 IRF4 ISG15 ISG20 ISLR ITGA11 ITGA4 ITGA5 ITGAL ITGAM ITGAX ITGB2 ITGB7 ITLN1 ITM2A JAK3 JAML JCHAIN KCNJ8 KCTD12 KLF2 KLHDC8B KLHL5 KLRB1 KRT23 LAG3 LAIR1 LAMA4 LAMP3 LAPTM5 LAT2 LAX1 LAYN LBH LCK LCP1 LCP2 LDOC1 LGALS1 LGALS2 LGMN LHFPL6 LILRA5 LILRB1 LILRB2 LILRB4 LIMD2 LIPA LMOD1 LOX LOXL1 LOXL2 LPAR1 LPXN LRRC15 LRRC25 LRRC26 LRRC32 LSP1 LST1 LTB LTBP2 LUM LXN LY6E LY6G6D LY86 LY96 LYVE1 LYZ MAB21L2 MAF MAFB MAGEH1 MAP4K1 MARCO MCAM MCEMP1 MDFIC MDK MEDAG MEOX1 MFAP2 MFAP4 MFAP5 MFGE8 MFNG MGP MICB MILR1 MLXIPL MMP1 MMP10 MMP11 MMP12 MMP14 MMP19 MMP2 MMP25 MMP3 MMP9 MMRN2 MNDA MOXD1 MPEG1 MRAS MRC1 MRC2 MRGPRF MS4A12 MS4A4A MS4A6A MS4A7 MSC MSN MSR1 MSRB3 MT-ND2 MT1E MT1H MT1M MT2A MUC1 MUC5B MX1 MXRA5 MXRA8 MYH11 MYL9 MYLK MYO1F MYO1G MZB1 NCF1 NCF2 NCF4 NCKAP1L NDN NFAM1 NIBAN1 NID1 NID2 NKD1 NKG7 NLGN2 NNMT NOS2 NOTCH3 NOTUM NR3C1 NRP1 NRROS NXN OAS2 OLFM4 OLFML1 OLFML2B OLFML3 OLR1 OSCAR OSM OSMR P2RY10 P2RY13 P2RY6 P2RY8 PABPC1L PALLD PARP9 PARVG PCDH18 PCOLCE PDCD1 PDCD1LG2 PDE4B PDGFC PDGFRA PDGFRB PDLIM3 PDLIM4 PDPN PECAM1 PHLDA3 PI3 PIGR PIK3AP1 PIK3CD PIK3R5 PILRA PIM2 PLA2G2A PLA2G2D PLA2G7 PLAAT4 PLAC8 PLAT PLAU PLEK PLEKHF1 PLEKHO1 PLEKHO2 PLN PLPP4 PLVAP PLXDC2 PLXNC1 PLXND1 PMP22 PNMA1 PODN POSTN POU2AF1 PPBP PPM1M PPP1R16B PPP1R18 PRAP1 PRDM1 PREX1 PRF1 PRKAR2B PRR16 PRRX1 PRRX2 PSAP PSMB9 PSTPIP1 PTAFR PTGDS PTGER2 PTGIS PTGS1 PTGS2 PTPN7 PTPRC PXDN QPRT RAB31 RAB34 RAB42 RAC2 RAMP1 RAMP2 RAMP3 RARRES1 RARRES2 RASAL3 RASL12 RASSF2 RASSF5 RCN3 RCSD1 REG1A REG1B REG3A REG4 RENBP RFLNB RFTN1 RGS1 RGS19 RGS2 RHOH RNASE1 RNASE6 RNF43 RPL39 RPS24 RSAD2 RSPO3 RTP4 RUNX3 S100A4 S100A8 S100A9 S100B S1PR1 S1PR4 SAA1 SAMD9 SAMD9L SAMHD1 SAMSN1 SASH3 SCARA5 SCARF2 SCIMP SCPEP1 SDC2 SDS SECTM1 SELE SELENOM SELENOP SELL SELP SELPLG SEMA6B SEMA7A SERPINA1 SERPINB5 SERPINE1 SERPINF1 SERPING1 SFRP2 SFRP4 SGCE SGK1 SH2B3 SH2D1A SH2D3C SIGLEC1 SIGLEC10 SIGLEC12 SIGLEC14 SIGLEC7 SIGLEC9 SIRPA SIRPG SIT1 SLA SLAMF6 SLAMF7 SLAMF8 SLC11A1 SLC15A3 SLC1A3 SLC24A3 SLC2A3 SLC2A5 SLC37A2 SLC39A5 SLC43A3 SLC49A3 SLC7A7 SLCO2A1 SLCO2B1 SLFN11 SLFN5 SNAI2 SOCS1 SOCS3 SOD2 SOD3 SOX18 SPARC SPARCL1 SPHK1 SPI1 SPINK4 SPN SPOCK1 SPOCK2 SPON1 SPON2 SPP1 SRGN SRPX SSC5D ST6GALNAC1 ST6GALNAC6 ST8SIA4 STAB1 STAT1 STAT2 STC1 STOM STX11 SULF1 SYDE1 SYNDIG1 SYT11 SYT7 TAGAP TAGLN TAP1 TASL TBC1D10C TCN1 TCN2 TDO2 TEK TENT5C TFCP2L1 TFF1 TFPI2 TGFB1 TGFB3 TGM2 THBD THBS1 THBS2 THBS4 THEMIS2 THY1 TIE1 TIGIT TIMP2 TIMP3 TIPE2 TLR1 TLR2 TLR8 TMEM119 TMEM140 TMEM204 TMEM273 TNC TNFAIP2 TNFAIP3 TNFAIP6 TNFRSF17 TNFRSF18 TNFRSF4 TNFSF12 TNFSF13B TNFSF4 TNNC2 TNS1 TPSAB1 TPSB2 TPSD1 TPST1 TREM1 TREM2 TRIB2 TRIM22 TRPV2 TSC22D3 TSPAN11 TSPAN4 TUBA1A TUBB6 TWIST1 TYMP TYROBP UBD UBE2E2 UBE2L6 UCHL1 UCP2 UGT2B17 UNC5B USP18 VAMP5 VASH1 VASN VAV1 VCAM1 VCAN VIM VIP VMO1 VNN1 VNN2 VSIG4 VSIR VWF WARS1 WAS WIPF1 WNK4 WNT2 WNT5A ZAP70 ZG16 ZNF385A
Column: mmc9.xlsx-Sheet1-Table_S2_The_list_of_differently_expressed_genes_with_log2_fold_change_0_5_and_FDR_0_05

Genes (964): A2M A2ML1 ABCA1 ABCA10 ABCA12 ABCA13 ABCA2 ABCA3 ABCA4 ABCA5 ABCA7 ABCA8 ABCA9 ABCB1 ABCB5 ABCC1 ABI3BP ABTB3 ACACA ACACB ACAN ACE ACVR1B ACVR2A ADAMTS12 ADAMTS16 ADAMTS18 ADAMTS2 ADAMTS20 ADAMTS5 ADAMTS9 ADAMTSL1 ADAMTSL3 ADCY2 ADCY5 ADCY8 ADCY9 ADGB ADGRB1 ADGRB2 ADGRB3 ADGRG4 ADGRL2 ADGRL3 ADGRV1 AFF2 AFF3 AHCTF1 AHDC1 AHNAK AHNAK2 AKAP11 AKAP12 AKAP13 AKAP6 AKAP9 ALK ALMS1 ALPK2 AMER1 AMOTL1 ANK1 ANK2 ANK3 ANKHD1 ANKRD11 ANKRD26 ANKRD30B APBA2 APC APOB AR ARAP1 ARAP2 ARAP3 ARFGEF1 ARHGAP21 ARHGAP22 ARHGAP31 ARHGAP35 ARHGEF17 ARHGEF26 ARID1A ARID1B ARID2 ASH1L ASPM ASTN1 ASXL1 ATAD5 ATG2A ATG2B ATM ATP10A ATP2B2 ATP2B3 ATP8A2 ATR ATRX AUTS2 B2M BCL9 BCL9L BCLAF1 BCOR BCORL1 BIRC6 BLTP1 BMPR2 BNC2 BOD1L1 BPTF BRAF BRCA2 BRD10 BRINP3 BRWD1 BRWD3 BSN C3 CABIN1 CACHD1 CACNA1A CACNA1B CACNA1C CACNA1D CACNA1E CACNA1F CACNA1G CACNA1H CACNA1I CACNA1S CACNA2D1 CACNA2D3 CADPS CALD1 CARD11 CARMIL1 CASZ1 CC2D2A CCDC141 CCDC180 CCDC39 CCDC73 CCDC88A CD109 CD163 CD93 CDH10 CDH11 CDH12 CDH2 CDH23 CDH4 CDH8 CDH9 CDK12 CDON CELSR1 CELSR2 CELSR3 CENPE CENPF CEP170 CEP192 CEP250 CEP290 CEP295 CFAP46 CFH CHD1 CHD3 CHD4 CHD5 CHD6 CHD7 CHD8 CHD9 CHL1 CHRD CIC CKAP5 CLUH CMYA5 CNGA3 CNOT1 CNTLN CNTN1 CNTN4 CNTN5 CNTN6 CNTNAP2 CNTNAP4 CNTNAP5 COBL COL11A1 COL11A2 COL12A1 COL14A1 COL15A1 COL18A1 COL19A1 COL1A2 COL20A1 COL22A1 COL24A1 COL27A1 COL3A1 COL4A5 COL5A1 COL5A2 COL6A3 COL6A5 COL6A6 COL7A1 CPAMD8 CPLANE1 CR1 CRB1 CREBBP CROCC CSMD1 CSMD2 CSMD3 CTNNA1 CTNNA2 CTNNA3 CTNNB1 CTNND2 CTR9 CTTNBP2 CUBN CUL9 CUX2 CYLC1 DAAM2 DAPK1 DCAF12L2 DCAF4L2 DCC DCDC1 DCHS1 DCHS2 DCLK1 DDX60L DENND4A DENND4B DEPDC5 DHX30 DIDO1 DIP2B DIP2C DISP1 DISP3 DLC1 DLG2 DLGAP2 DMBT1 DMD DMXL1 DMXL2 DNAH1 DNAH10 DNAH11 DNAH12 DNAH14 DNAH17 DNAH2 DNAH3 DNAH5 DNAH6 DNAH7 DNAH8 DNAH9 DNAJC13 DNHD1 DOCK10 DOCK11 DOCK2 DOCK3 DOCK4 DOCK5 DOCK7 DOCK8 DOCK9 DOP1A DPP10 DRC11 DSCAM DSCAML1 DSEL DSP DST DUOX1 DUOX2 DYNC1H1 DYNC2H1 DYSF EFCAB6 EIF3A EML5 EML6 ENAM EP300 EP400 EPB41L3 EPG5 EPHA3 EPHA5 EPHA6 EPHA7 EPHB1 EPPK1 ERBB3 ERBB4 ERC2 ERICH3 ESPL1 EVC EVC2 EYS F8 FAM135B FAM186A FAM193A FAM47A FAM47C FANCM FASN FAT1 FAT2 FAT3 FAT4 FBN1 FBN2 FBN3 FBXW7 FCGBP FER1L6 FGD5 FGD6 FHOD3 FILIP1 FLG FLG2 FLNA FLNB FLNC FLT4 FMN2 FN1 FNDC1 FRAS1 FREM1 FREM2 FRMPD1 FRY FRYL FSIP2 FSTL5 GABRA5 GABRG1 GALNT17 GCC2 GCN1 GIGYF2 GLI1 GLI3 GLIS3 GNAS GOLGB1 GON4L GPR158 GPR179 GREB1 GREB1L GRIA1 GRIA2 GRIK2 GRIK3 GRIN2A GRM1 GRM5 GRM6 GRM7 GRM8 GSE1 GTF3C1 HCFC1 HCN4 HDAC9 HDLBP HEATR1 HECTD1 HECTD4 HECW1 HECW2 HEG1 HELZ HELZ2 HERC1 HERC2 HIVEP1 HMCN1 HRNR HSPG2 HTT HUWE1 HYDIN ICE1 IFT172 IGF2R IGSF1 IGSF10 IGSF9B IPO8 IQGAP3 IRS4 ITGB4 ITIH2 ITPR1 ITPR2 ITPR3 ITSN1 ITSN2 JAKMIP1 JAKMIP2 JMJD1C JPH3 KALRN KANSL1 KATNIP KCNA4 KCNB2 KCNH1 KCNH5 KCNH7 KCNH8 KCNQ3 KCNQ5 KDM2B KDM3B KDM5A KDM6B KDR KIAA0825 KIAA1217 KIAA1549 KIAA1549L KIF13B KIF16B KIF1A KIF21A KIF26B KLHL4 KMT2A KMT2B KMT2C KMT2D KMT2E KNL1 KRAS KSR2 LAMA1 LAMA2 LAMA3 LAMA4 LAMA5 LAMC3 LARP4B LCT LIFR LMO7 LOXHD1 LPA LRFN2 LRP1 LRP1B LRP2 LRRC7 LRRCC1 LRRIQ1 LRRIQ3 LRRK1 LRRK2 LRRN3 LRTM3 LTBP2 LTBP4 LYST MACF1 MAGEC1 MAGI1 MAP1A MAP1B MAP2 MAP2K4 MAP3K21 MAP3K4 MAP7D1 MARF1 MASP1 MAST4 MBD6 MCC MCF2 MCF2L2 MCM3AP MDGA2 MDN1 MECOM MED12 MED12L MED13 MEGF8 MGA MGAM MIA3 MIDEAS MINAR1 MKI67 MON2 MPDZ MROH2B MSH6 MTCL1 MTCL3 MTOR MTUS2 MUC16 MUC17 MUC2 MUC4 MUC5B MUC6 MXRA5 MYCBP2 MYH1 MYH11 MYH13 MYH14 MYH15 MYH2 MYH3 MYH6 MYH7 MYH7B MYH8 MYH9 MYLK MYO10 MYO15A MYO16 MYO18A MYO18B MYO1F MYO3A MYO7A MYO7B MYO9A MYOM2 NALCN NAV2 NAV3 NBAS NBEA NBEAL1 NBEAL2 NCAM1 NCAM2 NCAPD3 NCKAP5 NCOR1 NCOR2 NEB NES NEXMIF NF1 NFASC NID1 NID2 NIN NIPBL NLRC5 NLRP1 NLRP3 NLRP5 NLRP7 NOL6 NOS1 NOTCH3 NRAP NRXN1 NRXN2 NRXN3 NSD1 NUP205 NUP210 NUP210L NWD2 NYAP2 OBSCN OBSL1 OPLAH OTOGL PAPPA PAPPA2 PARP14 PBRM1 PCDH10 PCDH11X PCDH15 PCDH17 PCDH18 PCDH19 PCDH9 PCDHA10 PCDHA11 PCDHA12 PCDHA13 PCDHA2 PCDHA3 PCDHA4 PCDHA5 PCDHA6 PCDHA7 PCDHA8 PCDHA9 PCDHB12 PCDHB2 PCDHB3 PCDHB4 PCDHB6 PCDHB7 PCDHB8 PCDHGA2 PCDHGA8 PCF11 PCLO PCNT PCNX1 PCNX2 PDE3A PDE4DIP PDGFRA PDZD2 PDZRN4 PEG3 PGM5 PHF3 PHIP PIEZO1 PIK3C2G PIK3CA PIK3CG PIK3R1 PIWIL1 PKD1 PKD1L1 PKDREJ PKHD1 PKHD1L1 PLCE1 PLCG2 PLCH1 PLEC PLEKHA6 PLEKHG4B PLG PLPPR4 PLXNA1 PLXNA2 PLXNA3 PLXNA4 PLXNB1 PLXNB2 PLXNB3 PLXNC1 PLXND1 POLD1 POLE POLQ POSTN PPFIA2 PPL PPP1R3A PRDM16 PRDM2 PRDM9 PREX1 PREX2 PRKD1 PRKDC PRPF8 PRR12 PRRC2B PRRC2C PRUNE2 PTCH1 PTEN PTPN13 PTPN14 PTPRB PTPRC PTPRD PTPRK PTPRM PTPRQ PTPRS PTPRT PTPRU PTPRZ1 PXDN PXDNL PZP RAD51AP2 RADIL RANBP2 RAPGEF2 RASGRF1 RASGRF2 RBMXL3 RELN RET REV3L RFC1 RGS12 RGS22 RIF1 RIMBP2 RIMS1 RIMS2 RNF17 RNF213 RNF43 ROBO1 ROBO2 ROCK1 ROS1 RP1 RP1L1 RTL1 RUNX1T1 RYR1 RYR2 RYR3 SACS SAGE1 SALL1 SALL4 SAMD9 SAMD9L SCAF11 SCAF4 SCAND3 SCAPER SCN10A SCN11A SCN1A SCN2A SCN3A SCN4A SCN5A SCN7A SCN9A SDK1 SDK2 SEC16A SETBP1 SETD1B SETD2 SETX SFMBT2 SHANK1 SHANK2 SHPRH SIGLEC1 SIN3A SIPA1L1 SLC8A1 SLIT2 SLIT3 SLITRK1 SLITRK5 SLX4 SMAD4 SMARCA4 SMC1B SMCHD1 SNTG2 SNX13 SORCS1 SORCS3 SORL1 SOX9 SPAG17 SPART SPATA31D1 SPATA31E1 SPEF2 SPEG SPEN SPG11 SPHKAP SPTA1 SPTAN1 SPTB SPTBN1 SPTBN5 SRCAP SRRM2 STAB1 STAB2 STAG1 STAT1 STON1-GTF2A1L SULF1 SVEP1 SVIL SYNE1 SYNE2 SZT2 TACC2 TAF1 TAF1L TANC1 TANC2 TCERG1 TCF20 TCF7L2 TCHH TDRD6 TECTA TENM1 TENM2 TENM3 TENM4 TEP1 TET1 TET2 TET3 TEX10 TEX14 TEX15 TG THBS2 THSD7A THSD7B TIAM1 TIAM2 TLL1 TLN1 TMEM131L TMEM132B TMEM132D TMPRSS15 TNC TNIK TNN TNR TNRC18 TNRC6A TNRC6B TNS1 TNS3 TNXB TOGARAM1 TOGARAM2 TOP2B TP53 TPO TPTE TRANK1 TRERF1 TRIM55 TRIM71 TRIO TRIOBP TRIP11 TRIP12 TRO TRPC3 TRPC4 TRPM1 TRPM2 TRPM3 TRPM6 TRPM8 TRPS1 TRRAP TSHZ2 TSHZ3 TSPOAP1 TTC28 TTC3 TTN TUBA3C TULP4 UBE4B UBR3 UBR4 UBR5 UGGT2 UNC13A UNC13C UNC79 UNC80 USF3 USH2A USP24 USP28 USP34 USP7 USP9X UTRN VCAN VPS13A VPS13B VPS13C VPS13D VWA8 VWF WDFY3 WDFY4 WDR17 WDR33 WDR87 WNK2 WNK3 WWC3 WWP1 XIRP1 XIRP2 XRN1 YLPM1 YTHDC2 ZAN ZBTB20 ZC3H13 ZDBF2 ZEB2 ZFHX3 ZFHX4 ZFYVE26 ZGRF1 ZMYND8 ZNF142 ZNF208 ZNF292 ZNF318 ZNF423 ZNF462 ZNF469 ZNF521 ZNF536 ZNF646 ZNF804A ZNF804B ZNF831 ZNF835 ZNF862 ZNF91 ZNF98 ZZEF1
Column: mmc10.xlsx-Sheet1-Table_S3_The_distribution_of_differentially_mutated_genes_between_high_and_low-immune_cohort

Genes (951): A1CF AACS AARD ABCA2 ABCC2 ABCC9 ABHD17C ABHD2 ABLIM1 ABLIM2 ACOT7 ACP1 ACSL5 ACSS2 ACSS3 ACTN3 ADAM19 ADAM7 ADAMTS10 ADAMTS5 ADAMTSL3 ADARB2 ADCY10 ADCY2 ADGRA3 ADGRF1 ADH6 AFF3 AGAP1 AGAP2 AGBL1 AGR2 AGR3 AIFM3 AKAP13 AKAP3 AKT3 ALDH4A1 ALKBH1 ALS2 ALX1 AMACR AMPD2 ANK2 ANK3 ANKH ANKRD10 ANKRD40CL ANKRD55 ANKS1B ANKS4B ANXA13 ANXA4 ANXA5 AOAH AP2A2 APBA1 APBB1IP APLP2 APOBEC1 APOH APOM ARFIP1 ARHGAP15 ARHGAP18 ARHGAP24 ARHGEF28 ARL14 ARL4A ARMH1 ARNT2 ARPP21 ASB14 ASB4 ASPSCR1 ATG7 ATP10A ATP11A ATP13A4 ATP13A5 ATP2B4 ATP6V1G3 ATRNL1 ATXN1 ATXN7L1 AUTS2 AXIN2 B3GALT2 BABAM2 BACE2 BACH2 BASP1 BBOX1 BCL2L15 BDH1 BEND4 BEND7 BFSP2 BMP6 BMPR1B BNC2 BNIP3L BNIP5 BPTF BST2 BTBD18 BTBD7 BTBD9 BTNL2 BTNL8 C10orf90 C14orf39 C19orf33 C1QTNF7 C1orf116 C1orf210 C3orf52 C4BPB C5orf58 C6orf136 C9 C9orf152 CA10 CABCOCO1 CADM3 CADM4 CALCOCO2 CAMK2G CAMKK1 CAPN10 CAPZB CARNMT1 CBLC CBS CCDC146 CCDC170 CCDC198 CCDC69 CCDC90B CCL28 CCT4 CD1C CD53 CD69 CD81 CDC20B CDC42EP5 CDH12 CDH13 CDH18 CDH26 CDH8 CDK6 CDS1 CDX1 CEACAM5 CELF2 CEMIP CEP112 CEP120 CEP70 CERS6 CES5A CFAP206 CFAP20DC CGNL1 CHDH CHIA CHL1 CHMP4C CHN1 CHN2 CHRM1 CIDEC CLCN6 CLDN1 CLDN8 CLIC6 CLP1 CLRN1 CLRN3 CLXN CMSS1 CNKSR3 CNOT11 CNTD1 CNTN4 COL11A2 COL12A1 COL17A1 COL23A1 COL25A1 COL9A1 COQ3 COX6B2 COX8C CPA3 CPN1 CPT1C CRACD CRB1 CRB3 CREB5 CRLS1 CRYGA CRYGD CSMD1 CSNK1A1L CST5 CSTPP1 CTBP2 CTNND2 CUBN CUX2 CX3CL1 CX3CR1 CXADR CYP27C1 CYP2E1 CYP2J2 CYP4V2 CYTH3 DAAM2 DAB1 DAP DAPK2 DAPK3 DCDC2 DDR1 DDX31 DEAF1 DENND1A DERA DGKI DGUOK DIP2C DIXDC1 DKK2 DLG2 DLG5 DLK1 DNM3 DOCK2 DOCK5 DORIP1 DPP4 DPP6 DPPA2 DPYD DRAM1 DRD3 DSG3 DSPP DYSF EBF1 EBF3 EEPD1 EFCC1 EFHB EGFLAM EHF EHHADH EHMT1 EIF3G ELK4 ELL3 ELMO3 ELOVL5 ELOVL6 ENGASE ENPP1 ENPP3 EOMES EPB41L2 EPHA1 EPHA4 EPHB3 EPHB6 EPHX4 ERRFI1 ESPN ESR1 ETS1 ETV6 EXOC6B EXPH5 EYA4 F10 FABP1 FAM135A FAM169A FAM20A FAM53A FANCC FASTKD3 FAT1 FBXL7 FEZ1 FGD6 FGF12 FGFBP1 FGGY FIGN FLI1 FLRT2 FMN2 FMNL1 FMNL2 FNDC3B FNIP2 FOXE1 FOXK2 FOXP1 FREM2 FRK FRMD4A FRY FSTL4 FTCD FURIN FXYD3 GAB1 GABRG3 GAK GALNT13 GAS2 GATA2 GATA6 GCM1 GCNT3 GEMIN7 GEN1 GFRA1 GJB6 GLYCTK GMDS GNB4 GNG12 GNG7 GOLIM4 GP5 GPAT4 GPC5 GPC6 GPM6A GPR149 GPR161 GPR176 GPX2 GRAMD1B GRAMD2B GRIA4 GRIK2 GSE1 GSPT1 GTF2B GUCY2C GULP1 GXYLT2 H4C6 HBB HCAR1 HDAC2 HDAC4 HECW2 HELZ2 HERC1 HLA-DOB HMGA2 HMHB1 HOXA10 HOXA2 HOXB9 HPS4 HRH2 HSD11B1 HSD17B2 HSP90AA1 HTR3B HTR3E IARS2 IDNK IDO2 IGF1R IGSF11 IGSF9B IL12A IL20RA IL36R IL5RA IMMP2L INSL5 INSYN2B ITGA2 ITGA4 ITGA6 ITGB6 ITGB8 ITPR2 IYD JAKMIP3 JAM3 JAZF1 JHY KALRN KCMF1 KCND2 KCNE4 KCNH2 KCNH5 KCNIP4 KCNJ1 KCNJ16 KCNN3 KCNQ2 KCNQ5 KCTD7 KDM3A KIAA0319L KIF2B KIRREL3 KLB KLF5 KLHDC9 KLHL24 KLHL6 KLKB1 KRT1 KRT27 KRTAP11-1 KRTAP13-2 KRTAP19-8 KRTAP21-2 KRTAP24-1 LAMA4 LAMB3 LARP1B LARP4 LARP4B LCORL LCT LEAP2 LGALS8 LIMA1 LIMK2 LMO7 LNX1 LPP LRCH1 LRIG3 LRRC2 LRRC31 LRRC66 LRRC73 LRRIQ4 LTBP4 LVRN MAB21L3 MACF1 MAGI1 MAGI2 MAGOHB MALL MAML2 MAML3 MAP2 MAP2K6 MAP3K20 MAP4 MAP4K5 MAP7 MAPK14 MARCHF1 MARS2 MAT1A MCF2L MCF2L2 MDGA2 MED13 MEF2C MEGF10 MEGF11 MEIS1 MEP1A MEP1B MERTK MET MIA2 MICAL2 MICOS10 MICU3 MISP MMACHC MMP12 MMP13 MMP20 MPL MPPED1 MPST MPZL2 MR1 MS4A10 MS4A8 MSL1 MSRA MTCL1 MTHFD1L MTMR2 MTMR7 MTNR1A MTUS2 MUC13 MUC21 MYH11 MYL1 MYO10 MYO18A MYO1B MYO1E MYOM2 MYORG MYT1L N4BP3 NADK2 NALF1 NCKAP5 NCOA4 NCOA7 NCS1 NDST4 NEDD4L NET1 NFE2L2 NFIA NGEF NKAIN2 NKD1 NLGN1 NOL12 NOS2 NOTCH3 NOX3 NPTN NR1I2 NR3C1 NR5A2 NREP NRXN1 NSG1 NSUN7 NTM NTN4 NUBPL NUDT4 NUP98 NXN OCLN OLFML3 ONECUT1 OPRD1 OPRL1 OR10K2 OR2W1 OR4K5 OR51S1 OR52B2 OR5AN1 OR5V1 OR6B3 OR8B12 OVCH2 PACRG PAG1 PAIP2B PARN PARVB PAWR PAX8 PBRM1 PC PCCA PCDHA7 PCDHB15 PDCD6IP PDE4B PDE4D PDGFA PDGFD PDLIM3 PDLIM5 PDSS1 PDX1 PDZK1 PDZRN3 PEA15 PER2 PEX5L PFKFB2 PFKM PGLYRP2 PHACTR1 PHACTR2 PHGR1 PHLPP2 PIAS1 PIK3R1 PITX1 PKD1 PKD1L3 PLA1A PLA2G4F PLB1 PLEKHA5 PLEKHA6 PLEKHA7 PLEKHG7 PLEKHM3 PLPP1 PLSCR5 PMEPA1 PMM2 PMVK PNLIPRP2 PNOC POMGNT1 POU3F1 POU4F2 PPARGC1A PPCDC PPIL6 PPP1R14D PPP1R1B PPP2R2B PPP2R2C PPP2R3A PPP3CA PRAG1 PRDM10 PRDM16 PRELID3B PRELP PRG4 PRICKLE1 PRKAB1 PRKAR2B PRKCZ PROP1 PROSER1 PRR35 PRTG PRXL2A PSEN2 PSMB7 PSPH PTGER3 PTK2 PTN PTPN14 PTPRD PTPRN2 PURG PXDNL PYHIN1 QPRT RAB11FIP1 RAB11FIP3 RAB5A RAB8B RABGAP1L RABL3 RALGPS1 RALYL RAP1GAP RAPGEF4 RASGRP3 RAVER2 RBFOX2 RBM46 RBMS1 RBMS3 RBPMS RDH5 REG1A REG3G RERE RETREG1 REV1 RFESD RFX4 RGMB RHOB RIC3 RILP RIMS1 RIMS2 RND3 RNF130 RNF220 RNF43 RNLS ROBO1 RORA RPE65 RPH3AL RRP15 RSPRY1 RUFY1 RWDD3 RXFP1 RYBP RYR2 RYR3 S100A16 SAMD4A SCEL SCN3A SCN9A SDCCAG8 SDK1 SDK2 SECTM1 SEL1L SELE SELENBP1 SEMA3D SEMA3E SEMA4D SEMA6A SENP8 SEPHS1 SEPTIN9 SERPINF2 SGK1 SGK2 SGK3 SH2D3C SH3PXD2A SH3RF1 SHANK1 SHANK2 SHISA3 SHROOM3 SHTN1 SINHCAF SIPA1L1 SIX6 SKI SLAIN2 SLC12A5 SLC13A1 SLC16A12 SLC16A4 SLC16A7 SLC19A2 SLC22A12 SLC22A9 SLC23A3 SLC25A13 SLC2A13 SLC36A1 SLC44A3 SLC45A1 SLC4A10 SLC4A4 SLC5A8 SLC9C1 SLMAP SLN SMCO4 SNRNP48 SOD3 SORBS2 SORBS3 SORCS2 SORCS3 SOS1 SOSTDC1 SOX5 SOX6 SP3 SPATA13 SPATA16 SPATS1 SPECC1 SPG7 SPI1 SPINT1 SPIRE2 SPON1 SPRR2D SPSB4 SPTBN1 SPTSSA SRC SRRM4 SSBP3 STAG1 STAMBPL1 STAP2 STIM1 STK10 STMN1 STOX2 STPG2 STX7 SUGCT SVIL SYK SYNE1 SYNE2 SYNJ2BP SYNPO2 SYT1 TAFA2 TAFA4 TBC1D16 TBCD TBCE TBX1 TCERG1L TCF12 TCIM TCP11L1 TEAD1 TENM2 TERT TESPA1 TEX12 TFAP2D TFF3 TGFBI TGIF1 TH THADA THRB THSD4 THSD7B TIAM1 TIMP2 TM2D3 TM4SF1 TM4SF19 TMCO2 TMCO5A TMED6 TMEM108 TMEM132D TMEM135 TMEM139 TMEM177 TMEM248 TMEM252 TMEM72 TMIGD1 TMOD3 TMPRSS11F TMPRSS13 TMPRSS3 TMTC1 TMTC4 TNFSF12 TNFSF13 TNNI3K TNR TOLLIP TOMM20L TOP6BL TOX TP53BP1 TP63 TPH2 TPM4 TPRG1 TRAK1 TRAPPC9 TRDN TRH TRIM10 TRIM2 TRIM26 TRIM42 TRPC1 TSPAN4 TSPAN5 TSPAN8 TSPYL4 TTLL5 TTN TUT7 TXN UAP1 UBAC2 UBE2E1 UBE2E2 UCHL1 UGT1A10 UGT1A6 UGT1A8 UNC5A UNC5D USP3 USP43 UTRN VAT1L VCAM1 VDR VIM VIPR2 VPS53 VTI1A VWA5B2 WBP1L WDR25 WDR36 WIPF1 WNK4 WSB2 WSCD1 WSCD2 WWC2 WWOX XDH XPO4 YBX1 YIPF7 ZACN ZBTB16 ZCCHC14 ZEB2 ZFP64 ZFP69 ZIK1 ZNF143 ZNF219 ZNF385B ZNF394 ZNF395 ZNF536 ZNF549 ZNF556 ZNF608 ZNF667 ZNF721 ZNF860 ZNHIT6 ZNRF2 ZNRF3 ZPLD1 ZSCAN2 ZSCAN21 ZZEF1
Column: mmc11.xlsx-Sheet1-Unnamed_12

Genes (143): A4GALT ACTA2 ADAM12 ADAM8 AEBP1 ANGPTL4 AOC3 APOC1 APOD ARL4C ASPN ATOH1 B3GNT6 BATF BCAT1 BGN C1orf162 CA2 CAVIN1 CCDC80 CEACAM7 CERCAM CHRDL1 CILP CLCA1 CLEC11A CLIP3 CMTM3 COL10A1 COL18A1 COL8A1 COLEC12 COMP COPZ2 CRIP2 CTHRC1 CTSD CXCL1 CYP1B1 DACT1 DAPK1 DEPP1 DNASE1L3 EHD2 FABP4 FAP FBLN5 FCGBP FCGR1A FRMD6 FSTL3 G0S2 GAS1 GFPT2 GGT5 GJA4 GPR15 GPX3 HEPACAM2 HOXB2 HSD17B14 HSPB8 HTRA1 HTRA3 IFFO1 IGFBP3 ISLR ITLN1 KCNJ8 LAYN LDOC1 LGALS2 LHFPL6 LOX LRRC32 MDFIC MFAP5 MGP MMP10 MMP14 MRAS MXRA8 MYL9 NLGN2 NOS2 NOTCH3 NRP1 NXN OLFM4 OLFML2B OLR1 OSCAR PLEKHF1 PLN PLPP4 PLXND1 PPM1M PPP1R18 PRRX1 PRRX2 PTGIS RAB42 RAMP1 RAMP2 RCN3 REG4 RGS19 RUNX3 SERPINA1 SERPINF1 SERPING1 SFRP2 SFRP4 SGCE SLC2A3 SLC43A3 SLFN11 SPARCL1 SPHK1 SPINK4 SPOCK1 SPON2 SPP1 SRPX SSC5D STC1 SYNDIG1 TAGLN TGFB3 THBS2 THBS4 THY1 TIE1 TNFSF12 TNFSF13B TNS1 TREM2 TRIB2 UBE2E2 UCHL1 UGT2B17 ZG16 ZNF385A
Column: mmc12.xlsx-Sheet1-Table_S5_List_of_survival-related_differentially_symbols_with_p_value_0_05

Paper: PMC11226854
